Paper: PMC11621545
Gene lists read by software from the paper's tables and supplementary files (Rummagene). Names were converted to human gene symbols, whatever the organism studied; row order is not kept.

Column: 41598_2024_81420_MOESM1_ESM.xlsx-PANoptosis-related_genes-PANoptosis-related_genes
Genes (32): ADAR, AIM2, CASP1, CASP3, CASP6, CASP7, CASP8, FADD, FUNDC1, GSDMD, GSDME, IFNAR1, IRF1, MEFV, MLKL, NFS1, NLRC4, NLRP1, NLRP12, NLRP3, PTBP1, RAVER1, RIPK1, RIPK3, SAMHD1, STING1, TLR2, TLR3, TLR4, TNFRSF1A, TUFM, ZBP1

Column: 41598_2024_81420_MOESM2_ESM.xlsx-Overlapped_PANRGs-symbol
Genes (10): CASP1, MEFV, MLKL, RAVER1, RIPK1, TLR2, TLR3, TLR4, TUFM, ZBP1

Column: 41598_2024_81420_MOESM4_ESM.xlsx-High_maf-Hugo_Symbol
Genes (1915): A2M, AAGAB, AARS2, AASS, ABCA10, ABCA13, ABCA2, ABCA3, ABCA7, ABCB5, ABCB8, ABCC10, ABCC5, ABCD4, ABCF1, ABCG4, ABHD12B, ABHD17B, ABHD2, ABI1, ABLIM1, ABLIM2, ABLIM3, ABT1, ABTB3, ACACA, ACACB, ACAD10, ACADM, ACADVL, ACAP3, ACOX2, ACOX3, ACSBG1, ACSL3, ACSM2B, ACTB, ACTG1, ADAD1, ADAD2, ADAM21, ADAMTS1, ADAMTS18, ADARB2, ADAT1, ADAT3, ADCK1, ADCY3, ADCYAP1R1, ADGRB3, ADGRF3, ADGRF5, ADGRG1, ADGRG5, ADGRL2, ADGRV1, ADPRM, ADRA2B, ADRM1, AFDN, AFF2, AGA, AGAP6, AGBL3, AGFG1, AGTR2, AHCYL1, AHNAK, AIDA, AIFM2, AKAP17A, AKAP4, AKR1B15, AKR1C4, ALDH8A1, ALLC, ALOXE3, ALPG, ALX1, ALX3, AMBRA1, AMELX, AMER1, AMN1, AMOT, AMOTL2, AMPD2, AMPD3, ANGEL1, ANGPTL7, ANK1, ANK2, ANKK1, ANKRD11, ANKRD17, ANKRD18A, ANKRD23, ANKRD30A, ANKRD33, ANKRD50, ANKS6, ANO4, ANXA11, AP1G2, AP1M1, AP3M1, AP5Z1, APBA2, APMAP, APOB, AR, ARC, ARFGEF3, ARHGAP20, ARHGAP21, ARHGAP28, ARHGAP45, ARHGAP8, ARHGEF1, ARHGEF10, ARHGEF2, ARHGEF5, ARID1A, ARID5B, ARIH2, ARL13B, ARMC5, ARMC8, ASAP1, ASCC3, ASH2L, ASIC2, ASIC5, ASPH, ASPM, ASTN2, ASXL3, ATAD3A, ATF4, ATG2A, ATG4A, ATG4C, ATG9B, ATP10B, ATP13A5, ATP1A3, ATP1A4, ATP2A3, ATP2B4, ATP5MC1, ATP5ME, ATP6V0A1, ATP6V0A4, ATP6V1H, ATP8A2, ATPAF1, ATR, ATRIP, ATRX, AURKB, AVIL, B2M, B3GLCT, B4GALT6, BAAT, BACH2, BAIAP2L1, BBS1, BCAR3, BCL10, BCL11A, BCL11B, BCL2A1, BCL3, BCL9L, BCOR, BCR, BEGAIN, BEND5, BFAR, BICC1, BIRC7, BLTP3A, BMP2, BMP7, BMPER, BMS1, BNC1, BNC2, BPIFA1, BPIFB4, BPIFC, BRCA1, BRD2, BRD4, BTBD9, BTG1, BTG2, C18orf21, C18orf54, C1QBP, C1QTNF2, C1S, C4orf17, C5orf46, C5orf47, C6orf62, C7, C8A, C8orf48, CA3, CABCOCO1, CABIN1, CACNA1A, CACNA1D, CACNA1E, CACNA1G, CACNA1H, CACNA2D1, CACNA2D2, CACNA2D3, CACNG7, CACTIN, CADM1, CADPS, CADPS2, CALHM3, CALHM5, CAMK2G, CAMTA1, CAPN12, CAPN7, CAPS2, CARD9, CASD1, CASP1, CASR, CAST, CASZ1, CATSPERE, CAVIN2, CBARP, CBFA2T3, CBLN2, CCDC152, CCDC17, CCDC170, CCDC171, CCDC178, CCDC181, CCDC185, CCDC191, CCDC33, CCDC39, CCDC47, CCDC50, CCDC57, CCDC81, CCDC88B, CCDC88C, CCER1, CCL2, CCN4, CCND2, CCSER1, CD2, CD3D, CD58, CD70, CD79A, CD79B, CD83, CDAN1, CDC16, CDC25B, CDC42BPG, CDC50A, CDCA7, CDH11, CDH15, CDH2, CDH20, CDH23, CDH26, CDH4, CDH7, CDH8, CDK11B, CDK12, CDK13, CDK14, CDKL1, CELSR1, CEMIP2, CEP104, CEP112, CEP126, CEP295, CEP63, CEP85, CERS6, CES5A, CFAP410, CFAP43, CFAP52, CFH, CFI, CGN, CHCT1, CHD1, CHD2, CHD3, CHD5, CHD7, CHEK2, CHM, CHMP2B, CHRM3, CHRNA6, CHST5, CHST6, CIAO3, CIITA, CILP2, CISH, CLASP1, CLASP2, CLEC1A, CLEC7A, CLMN, CLTB, CMYA5, CNGB1, CNGB3, CNOT2, CNOT3, CNRIP1, CNTLN, CNTN1, CNTN5, CNTNAP3B, CNTNAP4, CNTNAP5, CNTRL, COL14A1, COL17A1, COL1A1, COL23A1, COL24A1, COL27A1, COL3A1, COL4A1, COL5A2, COL6A1, COL6A3, COL7A1, COL9A1, COMT, COPS3, COPZ2, CORIN, CPAMD8, CPEB4, CPLANE1, CPNE8, CPXCR1, CPZ, CRACDL, CRB1, CREBBP, CRIP1, CRLF3, CRTAM, CRYBB3, CRYBG3, CRYGN, CSK, CSMD1, CSMD3, CSNK1A1L, CSNK1G3, CSNK2A1, CSNK2A3, CSNK2B, CTDSP2, CTNNA3, CTNND2, CTRC, CTSH, CTSL, CTTNBP2, CUBN, CUL7, CUL9, CUX2, CX3CL1, CXCR2, CXCR4, CXXC1, CYB5R4, CYBB, CYLC2, CYP27C1, CYP3A43, CYP46A1, CYP7B1, CYTH3, DACT1, DAO, DAPK1, DAZAP1, DCAF8L2, DCHS1, DCHS2, DCST1, DCSTAMP, DCT, DDC, DDR2, DDX25, DDX3X, DDX47, DEPDC5, DES, DGAT2L6, DGCR8, DGKD, DGKI, DHX38, DIO2, DISC1, DISP3, DIXDC1, DLC1, DLG2, DLG5, DLGAP1, DLGAP2, DLGAP3, DLX4, DMBT1, DMD, DNAH10, DNAH11, DNAH14, DNAH17, DNAH2, DNAH5, DNAH6, DNAH7, DNAH9, DNAJC7, DNHD1, DNMT3L, DNTTIP2, DOCK3, DOCK5, DOK1, DOK5, DPYD, DRC1, DSC3, DSCAM, DSCAML1, DSCC1, DSEL, DSG1, DSG3, DSG4, DSP, DSPP, DST, DTX1, DTX3L, DUOX1, DUSP16, DUSP2, DYNC1H1, DYNC2H1, DYNC2I2, DYRK1B, E2F1, EBF3, ECSCR, EDA, EDRF1, EEF2K, EFHB, EFHC1, EFNB1, EGFL7, EGR1, EGR4, EHD1, EIF1, EIF2B5, EIF3B, EIF3E, EIF3L, EIF4A2, EIPR1, ELAVL1, ELAVL2, ELAVL3, ELOVL6, EMC1, ENO1, ENOSF1, ENOX1, ENTREP3, EP300, EP400, EPB41L1, EPC2, EPHA3, EPHA4, EPHA5, EPHA6, EPHA7, EPHB1, EPHB2, EPHX1, EPPK1, EPS8L1, EPS8L2, EPSTI1, ERBB4, ERBIN, ERCC6L2, ERG, ERICH3, ESPL1, ESPN, ESRP1, ESRRG, ESYT3, ETAA1, ETFDH, ETFRF1, ETV6, EVC, EVPL, EXOC3L1, EXOC3L4, EXOC4, EXOC7, EXOSC5, EXPH5, EXT1, F12, F7, F8, FAAP24, FAF1, FAF2, FAM117A, FAM120A, FAM124A, FAM13A, FAM13C, FAM162B, FAM174C, FAM178B, FAM181B, FAM227A, FAM47A, FAM47B, FAM50A, FAM9A, FANCE, FANCG, FANCL, FANCM, FARP1, FAS, FASN, FAT1, FAT4, FBH1, FBLN1, FBP2, FBRSL1, FBXL14, FBXL20, FBXO38, FEM1B, FGD1, FGF16, FGFR2, FGFR4, FIRRM, FITM2, FKBP5, FKBP6, FKBP9, FLG, FLNC, FLT1, FMN2, FMNL2, FMO2, FNDC7, FOXC1, FOXO1, FOXP4, FPGT, FREM1, FRMD4B, FRMPD1, FRMPD3, FRMPD4, FSCB, FSIP2, FUT4, FUT8, FYCO1, FZD1, FZD10, GABRA1, GABRB2, GABRG3, GABRQ, GAL3ST1, GARIN5B, GARRE1, GAS6, GASK1B, GBA1, GBX2, GC, GCNT1, GDA, GDI1, GFPT1, GGN, GGPS1, GH1, GHR, GLB1L3, GML, GNA12, GNA13, GOLGA3, GOPC, GPBP1L1, GPC1, GPC3, GPD2, GPHN, GPR101, GPR149, GPR156, GPR25, GPR34, GPR50, GPR52, GPR55, GPR82, GPR84, GPRASP3, GRHPR, GRID1, GRID2, GRIN2A, GRIN2C, GRIN3A, GRM2, GUCY1B1, GUF1, H1-2, H1-3, H1-4, H1-5, H1-8, H2AC11, H2AC13, H2AC15, H2AC17, H2AC20, H2AC8, H2BC13, H2BC14, H2BC18, H2BC21, H2BC5, H3C4, H3C7, H4C12, H4C16, H4C6, H4C8, HAO1, HBG1, HCAR2, HCAR3, HCN1, HDAC9, HEATR5A, HECTD1, HEMK1, HEPH, HEPHL1, HERC4, HIF3A, HIPK3, HKDC1, HLA-A, HLA-B, HLA-C, HLA-DMB, HLA-DPA1, HMCN1, HMCN2, HNF4G, HNRNPD, HOATZ, HOOK1, HOXC11, HOXC13, HOXD1, HPSE2, HRNR, HS3ST5, HS6ST2, HS6ST3, HSF2, HSPA14, HSPG2, HTATSF1, HTR1B, HTR2A, HTT, HUNK, HYDIN, ICE1, IDH3B, IDO2, IER3, IFIH1, IFNLR1, IFRD1, IFT22, IFT88, IGFN1, IGLL5, IGSF11, IGSF8, IKBKB, IKZF3, IL12RB1, IL13RA1, IL18R1, IL22RA2, IL2RA, IL37, ILK, IMPG1, INHBA, INKA2, INO80, INO80D, INPP4B, INPP5B, INTS1, INTS12, INTS3, INTS7, IPO7, IQCH, IRF2, IRF2BP2, IRF4, IRF8, IRS4, IRX2, ISLR, ISLR2, ITCH, ITGA10, ITGA2, ITGA4, ITGA5, ITGA6, ITGB3, ITGB4, ITIH1, ITLN1, ITPKB, ITPKC, ITPR1, ITPR2, ITPR3, ITPRID2, JAG2, JARID2, JCHAIN, JMJD1C, JMJD6, JUNB, KALRN, KANK4, KAT2B, KAT6A, KCNB1, KCND2, KCNE5, KCNH1, KCNH5, KCNH6, KCNH8, KCNJ3, KCNJ8, KCNK3, KCNN1, KCNN4, KCNS3, KCNT2, KCNU1, KCTD10, KCTD19, KCTD20, KDM2B, KDM6A, KDR, KHDC1L, KHDRBS2, KIAA1328, KIAA1549L, KICS2, KIDINS220, KIF13A, KIF14, KIF25, KIF2A, KIF2B, KIF6, KIRREL3, KLF2, KLF4, KLHDC4, KLHL1, KLHL14, KLHL17, KLHL18, KLHL21, KLHL29, KLHL36, KLHL6, KLRC4, KLRK1, KMT2A, KMT2C, KMT2D, KPRP, KRAS, KRIT1, KRT23, KRT6A, KRT85, KRTAP11-1, KRTAP4-6, KRTAP5-2, KRTAP5-3, KTN1, KY, L3MBTL4, LAMA1, LAMA3, LAMA5, LAMB1, LATS2, LCE1A, LDOC1, LEKR1, LEPR, LGALS13, LGALS8, LHX4, LIMD1, LIMD2, LIMS1, LINGO3, LINGO4, LIPM, LIPN, LMAN1L, LMAN2, LNX1, LONRF2, LOX, LOXHD1, LRAT, LRCH1, LRFN5, LRIT2, LRP1B, LRP2, LRRC23, LRRC30, LRRC37B, LRRC39, LRRC4, LRRC7, LRRC75A, LRRFIP2, LRRIQ1, LRRK2, LRRN1, LRRN3, LRRTM1, LRTM2, LSAMP, LTB, LTBP2, LY9, LYST, LZTS2, MAB21L2, MACC1, MACF1, MAEA, MAEL, MAF, MAGEB6, MAGEC3, MAGEL2, MAGI1, MAK16, MAN1B1, MAN2B2, MAP1A, MAP1B, MAP1S, MAP2K3, MAP7D2, MAPKAPK2, MAST1, MAST4, MATN2, MAZ, MBL2, MCAT, MCC, MCF2, MCF2L, MCHR1, MCM10, MCM3AP, MCM7, MCOLN1, MDGA2, MDN1, ME3, MED12, MED29, MEF2B, MEPCE, MESD, MESP2, MET, METTL1, METTL16, METTL2A, METTL4, MFSD6, MGA, MGAT5B, MIA, MIA2, MIB2, MID2, MINAR1, MITF, MLC1, MLLT10, MME, MMEL1, MMP15, MMP2, MMRN1, MMS22L, MOB2, MOCS3, MON2, MPDZ, MPEG1, MPP7, MRC2, MRPL14, MRPL19, MSANTD3, MSLN, MSN, MST1R, MTA2, MTMR1, MTMR10, MTMR8, MTNR1B, MTRR, MTSS1, MTUS1, MUC15, MUC16, MUC5B, MUC6, MUSK, MVD, MYBL1, MYC, MYD88, MYH1, MYH14, MYH2, MYH7B, MYH8, MYL6, MYO18A, MYO1H, MYO3A, MYO9A, MYO9B, MYOM1, MYOM2, MYT1L, NAA11, NAA25, NAA38, NALF1, NAP1L5, NAV3, NBAS, NBPF3, NBR1, NCAM2, NCAPG, NCBP2L, NCKAP1, NCKAP5, NDST1, NDUFAF8, NEB, NEBL, NEDD4, NEGR1, NEK1, NELFB, NETO1, NEURL1, NEURL4, NFATC2, NFATC2IP, NFKB2, NFKBIA, NFKBIE, NFYA, NFYB, NINL, NKD2, NKTR, NLRP5, NLRP9, NOL9, NONO, NOP2, NOTCH3, NOTUM, NOVA1, NOX4, NPAS1, NPAS3, NPAT, NPEPL1, NPEPPS, NPR2, NPY4R, NR0B1, NR2F2, NRAP, NRK, NRXN1, NRXN3, NSDHL, NT5DC3, NUBPL, NUDT22, NUP188, NUP214, NUP98, NUTM1, NYAP2, OBSCN, OC90, OCA2, OGFR, OGG1, OLFM1, OPCML, OPLAH, OPN1SW, OPRK1, OPRM1, OPTN, OR10AD1, OR10G8, OR13C5, OR13C9, OR14J1, OR1D2, OR1L3, OR2AK2, OR2L8, OR3A1, OR4C6, OR4D1, OR4D10, OR4D5, OR4D6, OR4N2, OR4S1, OR51I2, OR51M1, OR52H1, OR52L1, OR52M1, OR52R1, OR52W1, OR56A3, OR5AP2, OR5D16, OR5L1, OR5M1, OR5M10, OR5M8, OR5T2, OR6B3, OR6C75, OR6M1, OR6N1, OR6S1, OR7A10, OR7G1, OR8B2, OR8G5, OR8H1, OR8I2, OR8J1, OR8K5, ORM1, OSBPL10, OSGIN1, OSMR, OSTM1, OTOGL, OTOP2, OTUD4, OTULIN, OXCT1, P2RX4, P2RX5, P2RY1, P2RY6, P2RY8, P4HA3, PABPC1, PABPC3, PACC1, PADI1, PAK1, PALB2, PALM3, PAM, PANK2, PAPPA, PAQR7, PAQR9, PARD3, PARD3B, PARG, PARP9, PATE4, PAX5, PCARE, PCDH1, PCDH11X, PCDH15, PCDH17, PCDH7, PCDH9, PCDHA1, PCDHA10, PCDHA11, PCDHA2, PCDHA4, PCDHA5, PCDHA9, PCDHAC1, PCDHB2, PCDHGA1, PCDHGA12, PCDHGA6, PCDHGA7, PCED1A, PCLO, PCM1, PCNX1, PCNX3, PCSK2, PCSK5, PCYOX1L, PDE1A, PDE1B, PDE3A, PDE4DIP, PDLIM3, PDLIM4, PDLIM5, PDP1, PDZD8, PEG3, PER1, PER2, PEX5L, PFN1, PGAP6, PGBD4, PGK2, PGR, PHC1, PHF12, PHF20, PHLDA1, PHLDB1, PHLPP2, PHOX2B, PIBF1, PICALM, PIGF, PIGZ, PIK3C2A, PIK3C2G, PIKFYVE, PIM1, PIM2, PINK1, PIP4K2B, PIP4K2C, PIP5K1A, PIP5K1B, PIWIL1, PIWIL3, PIWIL4, PKD1L2, PKHD1L1, PKN2, PKN3, PLA2G2E, PLA2G4B, PLAC1, PLB1, PLCB1, PLCB4, PLCE1, PLCG1, PLCH1, PLCH2, PLCL1, PLCL2, PLD1, PLD2, PLD3, PLD6, PLEC, PLEK, PLEKHA1, PLEKHD1, PLEKHH2, PLEKHO2, PLEKHS1, PLG, PLK1, PLPPR1, PLPPR4, PLRG1, PLXDC2, PLXNB2, PLXNB3, PMPCB, PNPLA5, PODN, POGLUT3, POLN, POLR2B, POLR2E, POLR2J3, POM121L12, POMT2, POSTN, POU2F2, PPEF1, PPFIA2, PPFIA4, PPID, PPM1H, PPP1CA, PPP1R16B, PPP1R27, PPP1R36, PPP1R3A, PPP1R7, PPP2R1B, PPP2R2B, PPP2R2C, PPP2R5A, PPP3R2, PPP4C, PPP4R3A, PPWD1, PRB1, PRCC, PRDM1, PRDM15, PRDM16, PRDM2, PRDM8, PRDM9, PRELID3A, PREX1, PRICKLE2, PRKCD, PRKCG, PRKN, PRMT2IP, PRMT9, PROKR1, PRR12, PRRC2A, PRRC2B, PRSS36, PSEN1, PSG11, PSG8, PSKH2, PSMB5, PSMG2, PTBP1, PTCHD4, PTEN, PTGFRN, PTGIR, PTGS2, PTH, PTN, PTPN14, PTPN2, PTPN6, PTPRB, PTPRC, PTPRD, PTPRG, PTPRK, PTPRQ, PTPRR, PTPRU, PTPRZ1, PUS1, PXDN, PXDNL, PYGB, PYY, QRFPR, QSER1, QSOX2, QTMAN, RAB11FIP1, RAB17, RAB22A, RAB33A, RAB36, RAB3D, RAB6B, RAB9A, RABGAP1, RAD51AP1, RAD51AP2, RANBP2, RAP1GAP2, RASA3, RASAL1, RASD1, RASEF, RASGRF2, RASIP1, RB1CC1, RBM10, RBM15B, RBM38, RBM42, RBMXL3, RCC2, RCVRN, RECQL5, REEP1, REEP4, RELB, REV3L, RFC4, RFX2, RFX5, RGL3, RGPD4, RGS12, RGS22, RGS7, RGS8, RGS9, RHBDF2, RHOBTB1, RHOBTB2, RHOXF2B, RIMS1, RIMS2, RIN2, RIPK4, RLF, RMND5B, RNF10, RNF128, RNF19A, RNF212, RNF213, RNF39, RNF40, RNPS1, ROBO1, ROBO2, ROS1, RP1, RPAP1, RPL13, RPL8, RPRD1A, RPS6KA5, RPTN, RPUSD4, RSBN1L, RUBCN, RUFY1, RUNX3, RXFP1, RXFP2, RYR1, SACS, SATB2, SCIN, SCN2A, SCN3A, SCN4A, SCN5A, SCN7A, SCN9A, SCNN1A, SCRN2, SCYL3, SDHC, SDK2, SECISBP2L, SEL1L3, SELENOH, SEMA3C, SEMA3D, SEMA5A, SEMA7A, SENP2, SERINC1, SERPINB13, SERPINC1, SERPIND1, SERPINH1, SETD1A, SETD1B, SFR1, SGIP1, SH2D1A, SH3BP4, SH3RF2, SH3RF3, SHANK1, SHANK2, SHANK3, SHISAL1, SHLD2, SHMT1, SHROOM4, SI, SIN3A, SIPA1, SIPA1L1, SLA, SLC12A6, SLC12A9, SLC13A5, SLC16A1, SLC16A12, SLC16A7, SLC1A6, SLC20A1, SLC22A2, SLC22A23, SLC22A9, SLC25A13, SLC25A47, SLC26A3, SLC26A4, SLC26A7, SLC27A5, SLC28A3, SLC30A4, SLC30A6, SLC32A1, SLC35F1, SLC35F2, SLC37A3, SLC38A6, SLC44A2, SLC45A1, SLC45A2, SLC4A4, SLC5A12, SLC5A5, SLC5A9, SLC6A14, SLC6A15, SLC7A13, SLC7A2, SLC9A2, SLC9B2, SLC9C2, SLCO1C1, SLITRK1, SLITRK2, SLITRK5, SMAD5, SMAD9, SMARCA2, SMARCA4, SMC1B, SMC2, SMC4, SMCHD1, SMPDL3B, SMYD1, SNED1, SNX1, SOCS1, SOHLH2, SON, SORCS2, SORL1, SOWAHD, SOX11, SOX17, SOX18, SOX3, SOX5, SOX7, SP1, SPACDR, SPAG16, SPAG17, SPAG5, SPATA18, SPATA20, SPATA21, SPATA31D1, SPATA31E1, SPATA31F1, SPECC1, SPEN, SPINK5, SPOCD1, SPRED2, SPTA1, SPTBN4, SPTLC3, SRGAP1, SRM, SRP72, SRPRA, SRRM2, SSR1, SSTR2, SSTR4, ST6GAL1, ST7L, ST8SIA6, STAB2, STAC, STAG2, STAP2, STAT1, STAT3, STAT6, STAU1, STK3, STK36, STOML2, STRC, STRIP2, STXBP3, STXBP5, SUSD2, SVIL, SWAP70, SYNDIG1L, SYNE1, SYNGR2, SYNPO2, SYNPR, SYNRG, SYT1, SYT15, SYTL5, TAB3, TAC3, TACC2, TADA2B, TAF1B, TAF5L, TAFA1, TAGAP, TAGLN3, TAOK1, TARM1, TAS2R1, TAS2R16, TAS2R30, TAS2R39, TBC1D10C, TBC1D9, TBL1XR1, TBX19, TBX3, TBX5, TCERG1L, TCTN1, TDRD6, TECPR2, TECTA, TENM1, TENM3, TENM4, TERB2, TET1, TEX15, TFAP2D, TFDP2, TGFBR3, TGIF2, TGM3, TGS1, THAP10, THBS4, THEMIS, THOC5, THSD7A, TIGD1, TIGD2, TJP2, TLL2, TLN1, TLN2, TLR2, TLR3, TLR4, TLX1, TMEFF2, TMEM102, TMEM108, TMEM121B, TMEM131L, TMEM132A, TMEM135, TMEM175, TMEM201, TMEM214, TMEM229A, TMEM245, TMEM47, TMEM62, TMPRSS9, TMSB4X, TMX4, TNF, TNFAIP2, TNFAIP3, TNFRSF13C, TNFRSF14, TNFRSF6B, TNFRSF8, TNKS, TNN, TNPO1, TNRC6A, TNS1, TOGARAM1, TOLLIP, TOX, TP53, TPO, TPR, TPTE, TRAM1L1, TRANK1, TRAPPC9, TRARG1, TRIM11, TRIM24, TRIM25, TRIM29, TRIM4, TRIM46, TRIM71, TRIM72, TRIO, TRIOBP, TRMT5, TRPC6, TRPM2, TRPM3, TRPM6, TRPM7, TSC22D1, TSC22D2, TSHZ1, TSPAN12, TSPAN31, TTC13, TTC21B, TTF1, TTLL6, TTN, TTYH2, TUBA3E, TULP4, TUSC2, TWIST2, TYMP, TYR, TYRP1, UACA, UAP1L1, UBAP2L, UBASH3A, UBB, UBE2A, UBE2D3, UBE2M, UBE2R2, UBL5, UBN1, UBN2, UBQLN1, UBQLN2, UBR4, UBR5, UBTF, UCKL1, UCN, UGGT2, UGT2B17, UGT2B7, ULK4, UNC13A, UNC13B, UNC13C, UNC5B, UNC5C, UNC5D, UNC80, UPF1, USH2A, USP24, USP3, USP36, USP4, USP6, USP9X, UTS2B, UVSSA, VANGL1, VCAM1, VCAN, VCF1, VCPIP1, VCPKMT, VIT, VMA21, VN1R1, VN1R2, VPS13B, VPS13C, VPS13D, VPS50, VPS9D1, VSIG10L, VWDE, VWF, WASHC5, WDFY1, WDR13, WDR24, WDR36, WDR53, WDR6, WDR7, WDR70, WDR72, WDR88, WDTC1, WNT7B, WWC3, XBP1, XIRP2, XKR4, XPO1, XPO6, XPO7, XRCC2, XRN1, YES1, YJU2B, YTHDF2, YY1AP1, ZBED1, ZBTB40, ZBTB47, ZBTB49, ZC2HC1A, ZC3H12A, ZC3H12B, ZC3H12D, ZC3H13, ZC3H7A, ZC3HAV1, ZC4H2, ZCCHC8, ZDHHC17, ZFAT, ZFC3H1, ZFHX4, ZFP42, ZFPM2, ZFR2, ZIC3, ZIM3, ZMYM4, ZNF106, ZNF135, ZNF141, ZNF160, ZNF208, ZNF217, ZNF234, ZNF248, ZNF256, ZNF266, ZNF273, ZNF274, ZNF280A, ZNF286A, ZNF347, ZNF366, ZNF367, ZNF423, ZNF425, ZNF439, ZNF454, ZNF474, ZNF501, ZNF503, ZNF512B, ZNF530, ZNF536, ZNF552, ZNF555, ZNF559, ZNF571, ZNF578, ZNF607, ZNF615, ZNF616, ZNF630, ZNF648, ZNF649, ZNF671, ZNF677, ZNF699, ZNF708, ZNF721, ZNF724, ZNF730, ZNF782, ZNF785, ZNF80, ZNF804B, ZNF836, ZNF841, ZNF846, ZNF880, ZNHIT1, ZNRF4, ZP4, ZPLD1, ZSCAN20

Column: 41598_2024_81420_MOESM4_ESM.xlsx-Low_maf-Hugo_Symbol
Genes (1601): AADACL3, AASS, AATF, ABCA1, ABCA12, ABCA4, ABCA6, ABCA8, ABCB1, ABCB5, ABCC1, ABCC3, ABCD4, ABTB3, ACE2, ACO1, ACOX1, ACP4, ACSS3, ACTB, ACTG1, ADAMTS15, ADAMTS18, ADAMTS20, ADAMTS5, ADAMTS7, ADAMTS9, ADAMTSL5, ADCY2, ADGB, ADGRA3, ADGRB3, ADGRG1, ADGRL1, ADGRL2, ADGRV1, ADK, ADO, ADORA1, AFG2A, AGA, AGAP1, AGBL1, AGBL4, AGL, AGTR1, AGTR2, AHCYL2, AHNAK2, AHR, AIMP1, AKAP4, AKAP9, AKT2, ALDH5A1, ALDOB, ALG10, ALMS1, ALOX15B, ALPG, ALX1, AMBRA1, AMN, AMOT, AMOTL1, AMY2B, ANGPTL8, ANK3, ANKFY1, ANKHD1, ANKRD10, ANKRD11, ANKRD30B, ANKRD34A, ANKRD46, ANKRD53, ANLN, ANO1, ANO5, ANO8, AP3B1, APBA3, APBB1, APC, APOA1, APOBEC3D, AR, ARAP1, ARAP3, ARC, ARFGEF1, ARHGAP11A, ARHGAP21, ARHGAP29, ARHGAP44, ARHGAP45, ARHGAP6, ARHGEF11, ARHGEF2, ARHGEF3, ARHGEF40, ARID1A, ARID1B, ARID2, ARL6IP4, ARMH4, ARPP21, ARSF, ASB11, ASB12, ASMTL, ASPM, ASPRV1, ASXL1, ASXL2, ASXL3, ATAD5, ATF7IP, ATG4C, ATM, ATP10A, ATP10B, ATP10D, ATP13A5, ATRNL1, ATXN2L, AURKB, AVIL, AWAT2, AXL, AZU1, B2M, B3GNT8, BARHL2, BAZ2A, BAZ2B, BBS1, BCAP29, BCL11A, BCL2, BCL7A, BCOR, BCR, BEST1, BHLHA15, BICDL1, BICRA, BICRAL, BIRC2, BIRC6, BIVM-ERCC5, BLTP3A, BMP2, BMP3, BMP5, BPTF, BRAF, BRAP, BRCA1, BRD3, BRINP1, BRINP2, BRSK2, BRWD3, BTBD8, BTG1, BTG2, BTK, BTNL3, C10orf90, C11orf86, C1orf87, C3, C4A, C6, C8orf48, CABP2, CACNA1C, CACNA1F, CACNA2D1, CACNA2D4, CAD, CADM2, CADM3, CALCR, CALHM2, CALY, CAMSAP2, CAPN7, CARD11, CARS2, CASC3, CASP8, CAVIN2, CAVIN4, CBFB, CBLB, CBX6, CCDC158, CCDC170, CCDC180, CCDC60, CCDC88B, CCDC89, CCNC, CCND3, CCP110, CCR3, CCSER1, CCT6A, CD163L1, CD177, CD200, CD274, CD300LB, CD320, CD70, CD74, CD8A, CDC50A, CDC5L, CDH11, CDH13, CDH18, CDH2, CDH20, CDH22, CDH26, CDH4, CDK5R1, CDKL2, CELA3B, CELSR3, CEP104, CEP126, CEP128, CEP41, CEP55, CEPT1, CES1, CES5A, CFAP47, CFAP54, CFAP65, CHD3, CHD4, CHD5, CHD9, CHIT1, CHKA, CHRM3, CHRNA2, CHRNB2, CHST11, CHST4, CHST9, CHTF18, CIDEB, CIITA, CILP2, CISD2, CIT, CKAP5, CLCA2, CLCN1, CLCN2, CLCN3, CLCN6, CLPSL1, CLSTN2, CNGB3, CNNM1, CNOT3, CNPY4, CNTN1, CNTNAP2, CNTNAP4, CNTNAP5, CNTRL, COASY, COCH, COG4, COL11A1, COL12A1, COL16A1, COL21A1, COL4A1, COL4A3, COL4A5, COL5A2, COL5A3, COL6A5, COL8A1, COLEC12, COMP, COPRS, CPAMD8, CPAP, CPLANE1, CPLX3, CPNE2, CPS1, CPXCR1, CREBBP, CRISP3, CRISPLD1, CRMP1, CROCC, CRTC3, CS, CSDE1, CSK, CSMD1, CSN3, CSNK1A1, CSNK1E, CSNK2A1, CSPG4, CSPP1, CST3, CT55, CTCF, CTNNA2, CTPS2, CTR9, CTRC, CTSD, CTSH, CUL1, CUL4A, CWC25, CXCR5, CYLC1, CYP11B1, CYP2C19, CYP2C8, CYP2J2, CYP4F3, CYSLTR1, CYSRT1, DAB1, DACH1, DACH2, DAGLA, DAPP1, DCAF1, DCAF6, DCAF8, DCHS1, DCHS2, DCPH1, DCTPP1, DDIT3, DDX3X, DDX46, DDX60, DEFB114, DEK, DENND3, DENND5B, DGAT2L6, DGCR8, DGKB, DGKZ, DHRS12, DHRS2, DHRS3, DHRS7B, DHX34, DIAPH3, DIDO1, DIP2C, DIPK1C, DLGAP3, DLL1, DLX6, DMBT1, DMP1, DNAAF9, DNAH1, DNAH14, DNAH17, DNAH3, DNAH6, DNAH9, DNAI7, DNAJC10, DNAJC18, DNER, DOC2A, DOCK1, DOCK5, DOCK6, DPH6, DPP10, DPY19L2, DPYD, DPYS, DRG2, DRICH1, DSC1, DSC3, DSCAM, DSEL, DSG1, DST, DTX1, DUOX1, DUSP2, DVL3, DYNC2H1, DYRK1A, DYSF, EBF1, EBF3, EBNA1BP2, EFHD1, EFNB1, EFR3B, EGFL6, EGR1, EHF, EHMT1, EIF2B4, EIF2S2, EIF3A, EIF3D, EIPR1, ELFN1, EML1, EML2, ENAM, ENC1, ENOX1, ENPEP, ENTHD1, ENTPD5, EPHA2, EPHA5, EPHX2, EPOP, EPS8L1, EPS8L2, ERAP1, ERCC5, ERICH1, ERP44, ESR2, ESRRG, ETS2, ETV5, EXD1, EXOC7, EXTL3, EYS, EZH2, F11, FAM107B, FAM135B, FAM161A, FAM161B, FAM178B, FAM184B, FAM47C, FAM47E, FAM81B, FANCD2, FARSB, FAS, FAT1, FAT2, FAT3, FAT4, FAU, FBH1, FBLN2, FBLN5, FBN1, FBN2, FBXO15, FBXW12, FCGBP, FCMR, FCN2, FEM1B, FGF21, FGGY, FILIP1, FKBP9, FKRP, FLG, FLG2, FLNA, FLNC, FLRT1, FLVCR1, FMN1, FMN2, FMNL2, FN1, FNIP1, FNTB, FOXA1, FOXA3, FOXD4, FOXD4L1, FOXS1, FRAS1, FRMD3, FRMPD1, FSD1, FYRD1, FZD7, G2E3, G6PD, GABBR2, GABRB1, GABRG3, GABRQ, GAK, GAST, GATA3, GBP3, GCM2, GCNT7, GDPD4, GGNBP2, GHSR, GLB1L2, GLI1, GLI2, GLIS1, GLP2R, GLRA3, GLS, GLYR1, GNA13, GNB1L, GNL2, GOLGA4, GOLGA6L1, GOLGA6L6, GP2, GP9, GPAT2, GPATCH2L, GPC6, GPCPD1, GPN3, GPR101, GPR143, GPR171, GPR26, GPRASP1, GPRIN2, GPX5, GRB2, GRIA2, GRID1, GRID2, GRIN2A, GRIN2B, GRM1, GRM4, GRM6, GRM7, GRN, GSPT1, GSTA3, GTF2A1, GTF2H5, GTF3C1, GUCY1A1, GUCY2D, GULP1, H1-2, H1-4, H1-5, H2AC17, H2AC21, H2AC6, H2BC11, H2BC12, H2BC13, H2BC21, H3-3A, H3C2, H3C7, HARBI1, HCN4, HCRTR2, HDAC2, HDAC8, HDDC2, HDGFL1, HDX, HECW1, HECW2, HELT, HELZ, HELZ2, HERC1, HERC2, HIF1AN, HIPK1, HKDC1, HLA-A, HLA-B, HMGB1, HMGB2, HMGCR, HMMR, HMX3, HNF4G, HNRNPA0, HNRNPA1, HOXA6, HOXA9, HOXC13, HOXC9, HPDL, HPSE2, HS3ST1, HSD17B7, HSD3B7, HSF1, HSF2BP, HSP90AA1, HSPA1L, HSPA2, HTT, HVCN1, HYAL3, HYDIN, IBA57, ID3, IDH3A, IFRD2, IFT172, IFT80, IGFBP4, IGLL5, IGSF3, IGSF9B, IKBKB, IKZF2, IKZF3, IL4I1, IL4R, IL6, IL6ST, INHA, INPP4B, INPP5F, INSC, INTS3, IRAK2, IRF1, IRF2BP2, IRF8, IRGM, ISG20L2, ITGA10, ITGB5, ITPKB, ITPR1, IVL, IWS1, IZUMO2, JAK3, JMJD1C, JPT1, JSRP1, KALRN, KANK1, KANK4, KBTBD13, KBTBD7, KCNA3, KCNA6, KCNH3, KCNJ8, KCNK1, KCNK18, KCNK9, KCNMB3, KCNN1, KCNQ3, KCNT1, KCTD20, KDM2B, KDR, KIAA0319, KIAA1549, KIF13A, KIF16B, KIF17, KIF3B, KIF3C, KIF4B, KIRREL3, KLF15, KLF2, KLHL14, KLHL17, KLHL21, KLHL6, KMT2D, KRAS, KRI1, KRT12, KRT18, KRT19, KRT25, KRT33A, KRT37, KRT79, KRTAP10-11, KRTAP2-4, KRTAP9-8, KRTCAP2, LAMA1, LAMA3, LAMA5, LAMB1, LAMP5, LAMTOR1, LAP3, LARP1, LARP1B, LCMT1, LCMT2, LGI3, LIF, LILRA2, LIMD1, LIN28B, LINGO1, LITAF, LLGL2, LMF1, LOC102723407, LOC102724971, LONRF3, LPCAT2, LPIN1, LPIN2, LPIN3, LRFN5, LRGUK, LRIG1, LRIG2, LRP1B, LRP8, LRRC15, LRRC32, LRRC36, LRRC38, LRRC4B, LRRC73, LRRFIP1, LRRN3, LRRTM4, LRTM2, LRTM3, LTB, LTN1, LUC7L2, LYN, LYST, MACROD2, MAF1, MAGEB10, MAGEB16, MAGI2, MALRD1, MAOB, MAP1S, MAP2K3, MAP3K10, MAP4K1, MAP4K3, MAP7D3, MAPK8IP3, MARCKSL1, MARCO, MARK1, MAST4, MAZ, MBD3L1, MBD4, MBD5, MCM3AP, MCUB, MDGA2, MDN1, ME1, MED12, MED13L, MED15, MED16, MED22, MED26, MEGF8, MEIOC, MERTK, MEX3A, MGAM, MGAT5, MGP, MICAL1, MICAL2, MICAL3, MIF4GD, MIGA2, MINAR1, MIPEP, MKRN2, MLLT6, MLXIP, MMP16, MMP2, MN1, MOS, MPEG1, MPO, MPP7, MPZL1, MRM3, MROH2B, MROH8, MRPL58, MRPS27, MS4A8, MSL2, MSLN, MSN, MSX1, MTCL2, MTMR1, MTMR11, MTNR1A, MTNR1B, MUC15, MUC17, MUC4, MUC5B, MUC6, MUSK, MX1, MYBPC2, MYC, MYCBP2, MYD88, MYF5, MYF6, MYH1, MYH11, MYH14, MYH2, MYH6, MYH8, MYL6B, MYO18B, MYO1A, MYO1D, MYO1E, MYO1F, MYO5B, MYO5C, MYO9A, MYO9B, MYOF, MYOG, MYOM2, MYOZ2, MYPN, N4BP3, NAAA, NACC2, NADK2, NAGA, NAP1L3, NAPSA, NASP, NAV1, NAXD, NBEA, NBPF1, NCAM1, NCAM2, NCAPD3, NCDN, NCKAP5, NCOR2, NDP, NDUFS1, NECAB3, NEDD4L, NEFM, NEK10, NEK7, NELL1, NEUROD1, NF1, NFASC, NFIB, NFKB2, NFKBIA, NFKBIE, NFYC, NGEF, NHS, NHSL2, NID2, NIPA2, NISCH, NKAIN2, NKAPL, NKPD1, NKX6-3, NLGN1, NLRP5, NME8, NMUR1, NOL9, NOP14, NOSIP, NOTCH2, NOTCH3, NOX4, NPAS4, NPAT, NPHS1, NPLOC4, NPY2R, NRXN3, NSD2, NT5E, NTM, NTRK3, NUAK1, NUDT5, NUF2, NUP153, NUP210, NUTM2A, NXF1, NXPE2, NXPH2, NYNRIN, OBI1, OBSCN, OCRL, ODR4, OPN1LW, OR10A4, OR10C1, OR10G7, OR10H3, OR10H5, OR14I1, OR1M1, OR2A5, OR2A7, OR2L2, OR2M2, OR4C46, OR51A2, OR51A4, OR51I2, OR52A1, OR52N5, OR5B21, OR5H1, OR5H15, OR5L1, OR5M10, OR6B3, OR6C74, OR6K6, OR8U3, OR9A4, ORC1, ORC5, OSBPL10, OSBPL3, OSBPL6, OTOP1, OTX1, OTX2, OXLD1, P2RY10, P2RY4, P2RY8, P3H4, PABPC1, PAK5, PAK6, PALD1, PARD3, PARD6G, PARP12, PAX1, PAX4, PAX5, PAX8, PBDC1, PBRM1, PCBP3, PCDH1, PCDH11X, PCDH15, PCDH17, PCDH20, PCDH7, PCDHA10, PCDHA12, PCDHA5, PCDHB1, PCDHB10, PCDHB13, PCF11, PCLO, PCSK5, PCSK6, PDCL3, PDE10A, PDE3A, PDE4A, PDE4DIP, PDGFC, PDHA2, PDLIM1, PDPK1, PDS5B, PDZD7, PEAR1, PEG3, PELI1, PENK, PEX19, PEX2, PEX5L, PFDN2, PGBD1, PGBD4, PGD, PGM3, PGR, PHF2, PHKA1, PHLDB3, PHOX2A, PHOX2B, PIEZO1, PIGP, PIGW, PIK3AP1, PIK3CD, PIK3CG, PIM1, PIMREG, PITX2, PIWIL1, PKD1L1, PKHD1L1, PKMYT1, PLA2G4C, PLCD3, PLCE1, PLCG2, PLCH1, PLCXD3, PLEKHA6, PLEKHG6, PLEKHM3, PLET1, PLK3, PLXNA1, PLXNA2, PLXNB3, PMPCA, PODNL1, POF1B, POFUT2, POLQ, POLR1A, POLR2A, POMT2, POTEB, POTEF, POU2AF1, POU2F2, POU6F2, PPARG, PPFIA1, PPIAL4A, PPM1H, PPM1J, PPP1R18, PPP1R36, PPP1R3A, PPP1R42, PPP2CA, PPP2R1B, PPP2R2B, PPP2R5B, PPP3R2, PPP4R3A, PRAC1, PRAMEF4, PRDM9, PREX2, PRICKLE2, PRKACA, PRKCB, PRKD1, PRKDC, PRKG1, PRKG2, PRKX, PRMT8, PRMT9, PROX1, PRPF19, PRPH2, PRR23C, PRRC2B, PRRT3, PRRT4, PRSS16, PSAPL1, PSEN1, PSG4, PSMB2, PSME4, PTCH1, PTGER3, PTGFRN, PTPN13, PTPN18, PTPN21, PTPN3, PTPN4, PTPN6, PTPRA, PTPRCAP, PTPRF, PTPRT, PTPRZ1, PTX3, QRSL1, RAB29, RAB37, RAB3C, RAB8A, RABEP2, RABL2A, RABL3, RAF1, RAI1, RAP1GAP, RAPGEF3, RAPH1, RASL10A, RBBP6, RBBP7, RBM12, RBM14-RBM4, RBM20, RBM39, RBM44, RBM5, RBMXL2, RC3H1, RCC1L, REEP2, REL, REST, RETREG1, REV1, RFC5, RFPL2, RFX6, RFX7, RGL3, RGS14, RGS6, RHOA, RHOT1, RIF1, RIMBP2, RIMS2, RIMS4, RITA1, RNASE4, RNF113B, RNF123, RNF133, ROBO3, ROPN1B, ROS1, RP1, RPAP2, RPGRIP1L, RPH3A, RPL3, RPS6KA6, RTBDN, RTL1, RTN1, RTN2, RUNX1T1, RYR1, RYR2, S1PR2, S1PR3, SALL1, SALL3, SALL4, SAMHD1, SAP130, SARDH, SASH1, SBF1, SBSPON, SCGN, SCML4, SCN1A, SCN3A, SCN9A, SCNN1G, SCRIB, SCUBE1, SDHAF2, SDK1, SEC22C, SEC24C, SEC62, SEL1L2, SEL1L3, SEMA3C, SEMA3E, SEMA4B, SEMA5A, SEMA6D, SEPTIN6, SEPTIN7, SERINC3, SERPINB10, SERPINB2, SERPINB3, SERPINH1, SETD1B, SETMAR, SETX, SFTPD, SFXN1, SGK1, SGPP1, SGSM1, SH3BGRL2, SH3BP1, SH3GL3, SH3GLB2, SH3TC1, SH3YL1, SHANK1, SHROOM3, SI, SIGLEC14, SIN3A, SIRT4, SIX4, SIX5, SIX6, SKP1, SLAMF6, SLC12A1, SLC12A7, SLC16A3, SLC17A4, SLC17A9, SLC18A1, SLC19A1, SLC19A3, SLC1A7, SLC22A23, SLC22A25, SLC25A17, SLC25A37, SLC27A1, SLC27A6, SLC29A2, SLC2A14, SLC2A5, SLC35A2, SLC37A3, SLC41A1, SLC45A1, SLC47A1, SLC4A7, SLC5A10, SLC6A14, SLC71A2, SLC7A2, SLCO1B3, SLCO1C1, SLCO6A1, SLITRK1, SLITRK2, SLX4, SMAD7, SMARCB1, SMC1A, SMC2, SMC5, SMC6, SMCR8, SMG5, SNRPD2, SNRPN, SNTB1, SNX27, SNX4, SOCS1, SOCS3, SOD3, SORCS3, SPAG5, SPANXN2, SPATA17, SPEN, SPG11, SPHK2, SPHKAP, SPIDR, SPIN3, SPINDOC, SPOP, SPRY3, SPTB, SPTBN4, SPTBN5, SRCAP, SRGAP1, SRSF1, SRSF7, SSR1, SSTR1, ST7L, STAB2, STAC, STARD13, STAT3, STAT6, STEAP3, STIM2, STPG2, STRC, STRN, STX16, STXBP3, SULF2, SULT1A1, SUPT6H, SVEP1, SWAP70, SYCP1, SYDE1, SYMPK, SYNE1, SYNE2, SYNE3, SYNJ2, SYT10, SYT7, TAAR2, TACC1, TAS2R16, TAS2R19, TASOR2, TBC1D10B, TBC1D23, TBCB, TBCE, TBL1XR1, TBX18, TCEA3, TCF12, TCF20, TCHH, TCL1A, TDRD5, TDRD6, TECRL, TEK, TEKT1, TENM2, TENM4, TENT4A, TET2, TEX10, TEX2, TFAP2B, TFG, THG1L, THOC2, THOC7, THRA, THRB, THSD7A, TIAM1, TIAM2, TJP1, TLE4, TLL2, TLN2, TMC1, TMEM107, TMEM132C, TMEM177, TMEM201, TMEM237, TMEM240, TMEM259, TMEM74, TMSB4X, TMTC4, TNC, TNFAIP3, TNFRSF13C, TNFRSF14, TNFRSF25, TNK2, TNN, TNRC18, TNRC6B, TNS2, TOGARAM2, TOP2B, TOX3, TP53, TPO, TPP2, TPR, TRAF7, TRAK1, TRANK1, TRAPPC8, TRDN, TRERF1, TRIM23, TRIM60, TRIM77, TRIO, TRIOBP, TRMT13, TRNT1, TRPC1, TRPC3, TRPC5, TRPM2, TRPM3, TRPM6, TSKU, TSNARE1, TSNAXIP1, TSPAN17, TSPAN19, TSPAN31, TTC28, TTK, TTLL10, TTN, TUBA3D, TUBB, TUBB4A, TYK2, TYRO3, UACA, UBA6, UBE2A, UBQLN2, UBR4, UBR5, UGT2B7, UHRF2, UNC13B, UNC13C, UNC45B, UNC5B, UNC80, UNC93B1, UNK, URB1, USH2A, USP11, USP17L2, USP31, USP39, USP44, VAMP7, VARS2, VAT1, VAX2, VCAN, VEPH1, VGLL3, VMP1, VPS51, VPS8, VSTM2A, VWA3A, VWDE, WASF3, WDPCP, WDR13, WDR64, WDR72, WFDC11, WFDC9, WNK2, WNT5A, WRAP53, WSCD2, XIRP2, XRCC5, YIPF7, ZAN, ZAP70, ZBBX, ZBED2, ZBP1, ZBTB17, ZBTB20, ZBTB22, ZBTB40, ZC3H12A, ZC3H4, ZC3H7A, ZCCHC8, ZDBF2, ZDHHC6, ZFHX3, ZFHX4, ZFP36L1, ZFTRAF1, ZFX, ZHX2, ZIC1, ZMIZ2, ZMYM3, ZMYM4, ZMYND15, ZNF101, ZNF181, ZNF189, ZNF20, ZNF223, ZNF224, ZNF233, ZNF236, ZNF286A, ZNF33A, ZNF343, ZNF385D, ZNF43, ZNF436, ZNF438, ZNF440, ZNF443, ZNF454, ZNF461, ZNF462, ZNF471, ZNF479, ZNF48, ZNF492, ZNF493, ZNF502, ZNF521, ZNF546, ZNF547, ZNF569, ZNF608, ZNF700, ZNF706, ZNF709, ZNF768, ZNF777, ZNF804B, ZNF827, ZNF835, ZP4, ZPLD1, ZSCAN32, ZSWIM4, ZSWIM6, ZWINT

Column: 41598_2024_81420_MOESM7_ESM.xlsx-HALLMARK_INFLAMMATORY_RESPONSE-HALLMARK_INFLAMMATORY_RESPONSE
Genes (200): ABCA1, ABI1, ACVR1B, ACVR2A, ADGRE1, ADM, ADORA2B, ADRM1, AHR, APLNR, AQP9, ATP2A2, ATP2B1, ATP2C1, AXL, BDKRB1, BEST1, BST2, BTG2, C3AR1, C5AR1, CALCRL, CCL17, CCL2, CCL20, CCL22, CCL24, CCL5, CCL7, CCR7, CCRL2, CD14, CD40, CD48, CD55, CD69, CD70, CD82, CDKN1A, CHST2, CLEC5A, CMKLR1, CSF1, CSF3, CSF3R, CX3CL1, CXCL10, CXCL11, CXCL6, CXCL8, CXCL9, CXCR6, CYBB, DCBLD2, EBI3, EDN1, EIF2AK2, EMP3, EREG, F3, FFAR2, FPR1, FZD5, GABBR1, GCH1, GNA15, GNAI3, GP1BA, GPC3, GPR132, GPR183, HAS2, HBEGF, HIF1A, HPN, HRH1, ICAM1, ICAM4, ICOSLG, IFITM1, IFNAR1, IFNGR2, IL10, IL10RA, IL12B, IL15, IL15RA, IL18, IL18R1, IL18RAP, IL1A, IL1B, IL1R1, IL2RB, IL4R, IL6, IL7R, INHBA, IRAK2, IRF1, IRF7, ITGA5, ITGB3, ITGB8, KCNA3, KCNJ2, KCNMB2, KIF1B, KLF6, LAMP3, LCK, LCP2, LDLR, LIF, LPAR1, LTA, LY6E, LYN, MARCO, MEFV, MEP1A, MET, MMP14, MSR1, MXD1, MYC, NAMPT, NDP, NFKB1, NFKBIA, NLRP3, NMI, NMUR1, NOD2, NPFFR2, OLR1, OPRK1, OSM, OSMR, P2RX4, P2RX7, P2RY2, PCDH7, PDE4B, PDPN, PIK3R5, PLAUR, PROK2, PSEN1, PTAFR, PTGER2, PTGER4, PTGIR, PTPRE, PVR, RAF1, RASGRP1, RELA, RGS1, RGS16, RHOG, RIPK2, RNF144B, ROS1, RTP4, SCARF1, SCN1B, SELE, SELENOS, SELL, SEMA4D, SERPINE1, SGMS2, SLAMF1, SLC11A2, SLC1A2, SLC28A2, SLC31A1, SLC31A2, SLC4A4, SLC7A1, SLC7A2, SPHK1, SRI, STAB1, TACR1, TACR3, TAPBP, TIMP1, TLR1, TLR2, TLR3, TNFAIP6, TNFRSF1B, TNFRSF9, TNFSF10, TNFSF15, TNFSF9, TPBG, VIP

Column: 41598_2024_81420_MOESM10_ESM.xlsx-Docking_scores-receptor_name
Genes (5): GSDMD, GSDME, MLKL, RIPK1, RIPK3
